Paper: PMC10135722
Gene lists read by software from the paper's tables and supplementary files (Rummagene). Names were converted to human gene symbols, whatever the organism studied; row order is not kept.

Column: biology-12-00527.nxml--Gene
Caption: [36], was used to assess the expression of 40 lipid metabolism genes (Appendix A **Table A2**)  Lipid Metabolism GenesACOX1PEX3HSD17B4CROTCPT2PRKAA1SLC22A5COX7BCACTACAT1ACAA2PPARACPT1BLPLLIPGMFSD2ASLC27A4SLC27A3CD36GOT2FABP4VLDLRSLC27A6FABP3GPR120DGAT1DGAT2PLIN2ACACAACSS2ACSL1ACSL5SREBP1SREBF2SCDPPARGPGC1A
Genes (33): ACAT1, PPARGC1A, LIPG, CPT2, SREBF1, LPL, VLDLR, SLC27A6, CD36, ACSL1, PPARA, SREBF2, ACSS2, SLC25A20, CROT, ACAA2, FABP3, SLC27A3, PEX3, PLIN2, CPT1B, SLC22A5, FFAR4, MFSD2A, COX7B, DGAT1, DGAT2, ACOX1, GOT2, SLC27A4, FABP4, ACSL5, HSD17B4

Column: biology-12-00527.nxml--Gene_Symbol
Genes (37): LIPG, ACAA2, PLIN2, SLC27A4, COX7B, LPL, MFSD2A, VLDLR, PPARG, ACACA, ACSL1, PEX3, CROT, SLC25A20, PRKAA1, GOT2, SLC22A5, ACOX1, SREBF1, DGAT2, FABP3, DGAT1, SCD, ACSL5, PPARA, SLC27A3, HSD17B4, FFAR4, CPT2, CPT1B, SLC27A6, ACSS2, ACAT1, SREBF2, FABP4, PPARGC1A, CD36
